Paper: PMC11880102 (part 2 of 2)
Gene lists read by software from the paper's tables and supplementary files (Rummagene). Names were converted to human gene symbols, whatever the organism studied; row order is not kept.

Column: 12035_2024_4532_MOESM2_ESM.xlsx-Up-converted_alias
Genes (100): HSPB7, SERPINB6, MYOM2, PLBD2, S100A4, GBE1, GIT2, ASL, CAMK2D, DPYSL3, AHNAK2, CSTB, CD47, AK1, STAT1, BLVRB, MAP1LC3B, GAA, RPL23, PEA15, DIP2B, CNPY4, HLA-A, ARSA, FTL, MAP1LC3B2, FN1, SERPINB12, LGALS4, CAPG, GPNMB, MYO1D, IQGAP1, SUN2, ANXA5, SCARB2, ITGB5, CAMK2B, RNH1, KTN1, YARS1, UAP1, AP3B1, RRAS, ENO3, MICAL1, NDRG1, SNX3, HDAC7, LGALS9C, ATP5MF, ANXA2, CD9, FAP, NNT, COL6A2, PTGIS, ATP5MF-PTCD1, NDUFS7, IAH1, SSBP1, CKB, COL8A1, LPXN, NT5E, MAP1B, COLGALT1, BLVRA, SERPINE2, ENPP1, DARS1, TOM1L2, C4A, C4B, LGALS9B, ABHD14B, EEF1A1, LGALS8, RAPH1, ZCCHC14, DDAH1, DHRS13, SEC61A2, SPTAN1, SQOR, VAT1, LGALS9, RUVBL2, LGALS3, LGALS12, S100A10, EXOC1, S100A6, CTSL, VIM, HSDL2, TPM4, SWAP70, LAMP2, COL6A1

Column: 12035_2024_4532_MOESM2_ESM.xlsx-Down-converted_alias
Genes (99): GLRX, TOR1AIP1, VASP, GYG1, SRGAP2C, RNF168, SRGAP2, TMEM165, ALDH7A1, GOPC, CRABP1, SLC4A7, CTPS1, HSPA2, ICAM1, AFM, KRT14, SBF1, BSG, ACADM, NIPBL, EEF1D, ALDH1A1, SLC16A3, COL18A1, FKBP10, FBLIM1, MYL9, CTNND1, PTK7, GNAS, CLIP1, APEX1, JUP, LAMB1, TPM2, PDLIM5, TRAM1, CBS, TGFB1I1, PAPSS2, SF3B2, AKR1B1, ERLIN2, KRT10, G6PD, LMO7, RANGAP1, CAP2, LMCD1, THBS1, CLCA1, CUL4B, PDLIM7, ETHE1, LXN, TPM1, KHSRP, ACTL9, FBLN1, CNN1, TES, THBS2, FKBP11, UCHL1, CTNNB1, H1-5, VAPB, CSRP1, GBP1, MYH11, CALD1, QARS1, TOR1AIP2, CTNNA1, NFKB2, SLC3A2, COTL1, AIFM1, PXN, C1orf198, SRGAP2B, UBA5, GIGYF2, ACTN1, PPME1, AGA, HNRNPUL1, ENAH, FERMT2, NES, MBOAT7, NEDD1, KCMF1, SLC39A14, CRK, ZYX, DNAJC8, ATP1A1

Column: 12035_2024_4532_MOESM4_ESM.xlsx-IPA-Symbol
Genes (1947): AKAP12, NME1-NME2, PEA15, PSMD6, CTSL, RPL15, FAM114A1, FGF2, VCP, RPS9, ALYREF, CLTC, STXBP1, STAT2, ARPC2, NDUFB3, RPS20, RAB6A, ARFIP1, GSS, TPM3, HEBP2, PAPSS2, ILF3, CD9, STT3B, LDHAL6B, MARS1, SYNJ1, ADD1, ATXN2L, EIF4A2, CAPZA2, PGRMC2, MYO7B, ENO3, PRMT5, H2BC15, CORO1B, MAT1A, FKBP1A, PGD, CHCHD3, TFG, TTYH3, EEA1, LGALS8, AIFM1, USP5, PSMD9, AHSG, PPP2R5C, SCN10A, CCDC6, DRG2, ALDH1B1, AKR7A2, LAMB1, SSR4, PTBP1, ACBD3, S100A6, CCAR1, FAHD1, IMPDH1, TPM1, CCT3, PPA1, ABCD4, EIF5B, HSPA4, PPARA, UGDH, OAT, CDH11, PGAM4, ITGB5, SEC61A1, CAP1, SARS1, ACTR3C, CTSA, PDAP1, SBF1, ABCE1, CAPZB, ARCN1, SLC25A3, MEAK7, DLD, CDC42, LMF2, NDUFB5, LHPP, YBX1, GPX1, RHOC, PDLIM1, CNN3, RGS7, LGALS9B, DYNC1LI1, VMP1, PC, ZC3H15, ANXA7, COL1A1, PTMA, NUDC, ZYX, LAMTOR5, PDLIM7, PCBP3, SPART, CCT6A, LPP, SURF4, COX5A, PSMA2, AHSA1, CDC14A, TRIM22, AKR1B1, GAPDHS, LAMP2, STRBP, TAF15, COPS8, CSRP2, FAM114A2, STRAP, PAMR1, DDT, HBZ, SLIRP, PSMA5, USO1, NARS1, TKT, AKR7L, CYBRD1, RUVBL1, PLOD2, PAFAH1B3, PLBD2, YIPF5, ITGB1, GBP2, VAPB, ESD, S100A4, PGAM1, SRSF2, GSPT2, ATP5PO, PLS1, ITIH2, YEATS2, XIRP2, ALDH2, IFITM1, INO80, PYGL, PPM1G, MAGT1, HSP90AB1, EHD2, PHB1, RPS27A, LRPPRC, SLC4A7, RWDD1, CLIP1, GLB1, PLEC, PDIA4, SRRM2, CKB, RPL5, ARHGAP1, ME2, SF3B2, ZMYM6, MCTS1, SDF4, ANXA6, ACAA1, COPS2, VASN, KIF5A, ALAD, ARL3, CLIC4, PRDX1, TOLLIP, PPARD, MAGED2, HBB, TM9SF4, RACK1, DDX39B, CFL1, H6PD, CSNK2A3, MYH11, PPP3CB, SCN2A, PRKCSH, PGRMC1, RPL22L1, OSTF1, PSMC2, TWF2, CACNA2D1, PAICS, S100A11, EIF3D, GDI2, FMC1-LUC7L2, ALDH1L2, CPQ, USP14, MYH9, CAST, MACF1, PFKL, PRKAG2, SUMF2, ASMTL, RAB3GAP2, TUBA3E, PRKAR1B, EPS8, RPL6, ASAP2, CAPG, CALR, RTN4, SYNCRIP, CNP, PTK7, COPG1, SERPINA1, CDC42EP1, CHMP5, PDCD6IP, LGALS12, DEK, COL1A2, CSNK2A1, SRI, TAGLN2, SERPINA4, TJP1, CCT8, STOML2, YWHAQ, NAPG, DDX3Y, PSMA3, ACAT1, SLC16A3, MPST, FKBP2, TBC1D5, NT5E, ALDH16A1, SCRN1, PAPOLB, GTF2F2, RFTN1, EWSR1, POGLUT3, RPS26, SULF1, ARFGAP3, C4B_2, DFFA, SRSF8, PHGDH, SLC39A14, VPS35, SNX18, IGF2BP2, SLC39A7, GOPC, CTSK, DNMBP, SEC23IP, EEF1B2, ZFYVE16, ZFHX4, PEDS1-UBE2V1, GAPDH, GNAI2, RPL14, DLAT, EZR, DIS3L2, RPL21, CEP95, H2BC18, PSMD7, ATP5MF-PTCD1, MPHOSPH8, PSMC5, COXFA4, FRY, ACTN2, CEP170, GNAS, APOL2, PSMA4, PAK2, VAPA, MYL12A, CD99, RPL8, DCTN1, SUMO4, RPL36AL, ARL6IP5, DNAJC9, RPL36A, GSPT1, DSTN, PPME1, FAU, NPM1, PDIA3, EIF5A2, OGA, RAC3, AHNAK2, ATP6V1B1, IDH3A, CDH3, ACTR2, SHMT1, RPS21, COPG2, DECR1, HNRNPA1L3, TYMP, PPIAL4H, USH2A, ALMS1, USP10, HMGB3, RPS28, SEC31A, NDUFS8, UBE2N, ITGAV, TCEAL6, AIMP1, GNAQ, YBX3, TUBAL3, SUN2, NSDHL, EPS15, KLHDC7B, NCEH1, SRM, ADSL, ATP6V1H, ARF1, AHCY, RCC2, ATP1B3, TXN2, RPS17, MCM7, STOM, FARP1, UBB, ALDOA, CDC42EP3, CDV3, ACTL9, SLC25A31, THBS2, CLINT1, APPL2, RPL23A, H1-3, ABCA13, HBG2, PLOD3, TOM1L2, ETF1, AFM, NUCLEOLIN, PEPD, RPL7, P4HA1, SHMT2, ACTN4, EIF4B, PNPLA6, NPTN, FKBP1C, ACAA2, TCP1, ITGA3, FAM3C, RBM12, UBR4, HNRNPM, FZD7, RBMS1, RBBP4, PSMD11, NEB, NENF, SPCS2, FKBP4, ELOC, GOLGA5, DTD1, PPFIBP1, PRDX6, AK2, RPL30, QKI, GIT2, SEPTIN9, SFPQ, STT3A, DIP2B, GALNT2, HNRNPA1, FN1, RTCB, NPLOC4, MYDGF, GRSF1, HSPA2, NR4A2, PSMD2, HNRNPA1L2, SH2B3, KIF5C, DPM1, TXNRD1, NASP, SUMO2, GLO1, SCFD1, MYLK, MYO7A, PSMC1, EEF1D, TPI1, PPP1R12A, IAH1, ATIC, LDHB, TPM4, RAB5A, H2BC12, SRGAP2C, LXN, PPID, VDAC1, SRP9, GABARAPL1, EPB41L2, FBXO40, CUTA, THOP1, CRK, TMX3, CSPG4, RPL28, CANX, SSB, TEX264, SCN1A, COL6A3, SCAMP4, SRPRB, WASF2, YWHAZ, PLIN3, FDXR, PRSS2, VARS1, OXSR1, ACTR1B, PRKACB, FUS, RPL32, SHANK2, TXN, SCN5A, GAS2L1, CCT6B, KHDRBS1, ECPAS, EIF3CL, SH3BGRL3, NKD2, SEC23B, SMARCA5, TRIM28, MOB1B, SEPTIN11, GRHPR, HDGF, CAD, VTA1, TSC22D1, LGALS1, LCOR, EIF3H, PRKAR2A, NIBAN1, APEH, MSRB3, CNOT12, EMD, H2BC17, SLC75A1, TRIP6, PTTG1IP, PDHA1, HEXA, EIF3B, AP2B1, TRIP10, A1BG, LGALS9, KCMF1, LMNA, MATR3, ERLIN2, RPS27, ANPEP, A2M, HPRT1, HIBADH, TRAPPC8, HNRNPH2, MYO1B, MFGE8, RRBP1, HK1, TTLL12, POLR3B, IPO5, UCHL3, PSMB2, P4HA2, PNP, PTMS, HSPE1, GIGYF2, SLC25A24, YIF1B, MAT2A, SBDS, UBE2M, DYNC1H1, UBE2K, C12orf75, ZNF292, ESYT2, BCCIP, MIA3, KNG1, DYNC1LI2, DARS1, DRG1, RPL12, EIF3L, CAT, GOT1, RPLP2, RPL31, SRGAP2, COL8A1, PMPCA, EIF3F, MTAP, ACTB, TNS1, CSDE1, ATP2B1, HARS1, ARFGEF2, ECHS1, KLC1, PABPC4, GTF2I, SLK, ATP5F1D, HNRNPK, MAT2B, RBM3, RAB8B, SUMO3, TUBA1C, ASNS, ACTR3, YKT6, RALB, MSN, NCAPH, LOX, SELENOF, RDX, DNAJC8, TRA, ALDH1A1, ENOPH1, PSMB4, THY1, SEC61B, TRAP1, DAZAP1, EIF2AK2, CSE1L, MAP2K5, HSPH1, SRP54, H2BC9, RPS25, NSFL1C, RTN3, SKP1, RPL3, ACADVL, SPARC, RPL10A, TOR1AIP1, RIC8A, NUCB1, HMGB2, NME1, FKBP9, UBE2V2, RAB28, SNX9, PSMD12, CARD14, UAP1L1, FAP, ARHGEF2, RPS10, RPL23, DPYSL2, ADD3, SPG11, FYCO1, CCDC47, REEP5, PBDC1, EHD4, SCAMP3, C11orf58, SERBP1, WARS1, C3, RAB1B, ERO1A, SYPL1, B2M, ECHDC1, LTA4H, APRT, UGP2, ACTG2, EEF1G, RTKN2, FAM120A, PPP2R2B, CABIN1, SCN11A, OPA1, TMEM43, PON2, UBA52, RBBP7, GNA14, NUCKS1, PPP3CA, MCM2, NDUFV1, SRSF1, DPP3, PICALM, C1QBP, ARPC4-TTLL3, RPS2, PRKAA2, HNRNPA3, UIMC1, COPZ1, HNRNPR, FLOT1, BCAP31, CTNNA1, RPS3, LNPEP, OGDH, STING1, HSD17B10, EEF1A2, HYOU1, RPS4X, ICAM1, MAP1LC3B, MRC2, HNRNPF, SCN9A, SERPINC1, PLS3, HDAC7, MSH6, DDTL, GC, RAP1A, NQO1, PRDX2, ATG7, KIF5B, SCAMP2, HMCN1, DDOST, CCS, STAM, TUBB2B, VBP1, RPS3A, RPS8, ALDH4A1, MYOF, PARVA, EDF1, PRDX3, RUVBL2, TTR, GBP1, MVP, RAB1A, SET, ATOX1, DPYSL3, ACTR1A, SERPINH1, ARF4, TSN, DNAH2, EIF4A1, KARS1, ANGEL2, DUS4L-BCAP29, RPSA, DCTN2, CAVIN3, ANXA13, HSPA5, CKAP4, CLCA1, DNAJA4, TMSB4Y, DNM2, SEPHS1, CTPS1, GGH, NTPCR, AP1B1, ACSL4, SRP68, CARHSP1, ANXA2, SERPINA7, PBXIP1, RPL13A, PSMB8, H2BC26, CIRBP, UBQLN2, DBNL, PSMA1, UACA, SCO1, STAT3, GSDMD, CENPT, FKBP11, H2BC13, ATAD3B, FLNB, PFDN2, SEC13, NDUFS6, COPA, MPI, CALML3, TUFM, KYAT3, LAMC1, EHD3, CNTNAP1, ELOB, PABPC1, UFM1, MYH14, LRRC47, DNM1L, RPL17-C18orf32, PLEKHO2, TAGLN, LONP1, CCT7, TBL2, EIF5A, SCYL1, SH3GL2, PDGFRB, RBMS3, MAP1B, ALB, HINT1, SGO2, KMT2A, STAM2, PDLIM2, LNPK, HSPD1, RPS15A, NSF, NAV2, TMED7-TICAM2, POR, RPN1, HDLBP, HEXB, STIP1, FRMD8, GOLIM4, CFL2, IFITM3, PALM2AKAP2, XPNPEP3, METTL16, CERCAM, FAF2, PRRC1, ZC3HAV1, ACAT2, PPP2R1A, ATG3, ERLIN1, ARPC4, ECE1, SMS, HSPE1-MOB4, DNAH8, PABPC3, CPT1A, ALDOC, PSMB1, KIF1A, H2AC15, AP2A1, UQCRC2, ITPA, ANP32B, DNAJA1, NNT, LGALS3, PRAF2, EIF4G3, GPI, PTPN11, CYCS, PCBP1, BIN1, VAMP2, AHCYL1, ACTBL2, RPL7A, CDC37, RHOA, FBLIM1, DAD1, MOXD1, RAB5B, FASN, SLC3A2, SEPTIN6, SCP2, MTDH, UFD1, SEC11A, LDHA, CSNK1G1, VPS29, EIF3C, OTUB1, PGK2, PIN1, DDX5, RPS7, EHBP1L1, NUDCD2, SSBP1, PSMB7, PEX1, CD109, EGFR, FER1L5, PPP4R4, MDH1, TMED9, CTNNB1, SERPINF1, PITRM1, IMPA1, SEC22B, CRABP1, SNRNP70, MYO1E, TMED10, AP3D1, ANP32A, SCCPDH, SF1, SPAG9, ST13, RAP1GDS1, GCLM, CSRP1, XPNPEP1, ACTL6A, KRAS, HMX3, GNA11, HSPB6, TES, SUCLG2, HLA-A, AP3B1, STX5, TNNC2, MAPRE1, FARSA, FSIP2, KRT14, CARM1, SUGT1, TSC22D2, UBXN6, SERPINB8, SMC4, EXOC1, GCC2, MAPK9, PRMT1, ANXA5, HSPB7, TPD52L2, ITGA5, CCT4, SSR1, PPIB, HNRNPD, YWHAH, RPL9, HSP90AA1, PSAP, NAE1, NANS, ARPC3, TCEAL5, CTSD, U2AF2, SEC63, DDX10, PPP2R5D, SNX1, MFF, DST, RAP1B, ITGA2, ATP5F1B, MYO9A, EIF5AL1, TCEAL3, COL12A1, FKBP3, CRYZ, CLPTM1L, CYB5R3, UBQLN1, UTRN, TXNDC17, MARCKS, RPL13, PRKACA, PFN1, UFL1, PFN2, RPS15, APEX1, LGALS4, ECH1, ATP5F1C, ACADM, BASP1, KRT9, ADH5, NAA50, COLEC12, RPS5, SNX3, PRCP, N4BP2, MCM3, BLVRB, EIF3J, YWHAB, CPNE1, NSUN2, CHMP1A, OR5C1, PTGES3, TMEM165, COL6A2, FHL1, PGLS, SELENOH, LUC7L2, SERPINB1, YARS1, VASP, ACO1, SART3, HSD17B4, TOMM34, ACTG1, CYB5B, PPP2R1B, SRGAP2B, HNRNPDL, PGM2, CLIC1, TFRC, PRDX5, SOD1, ARAP2, HRAS, RNF168, ITIH3, STX7, TBCE, SORBS3, CSMD1, ACOT7, RPN2, CS, PRKAA1, TSNAX, CAPRIN1, GUK1, PPA2, LAMP1, PAK1, UBE2L3, NEK6, RAB7A, EHBP1, HELLS, RPL11, GSTO1, RPL26L1, PGK1, RPL24, TAX1BP3, TOM1, ENAH, ILK, CAVIN1, PTGS1, RPL38, SNRPF, ACTC1, SRP72, RPL10L, NMT1, NUDT5, NAPRT, PHPT1, CSTB, RASA1, HECTD3, ARSA, ARL1, RAC1, MTMR3, LDHC, ADGRG2, CNPY4, CALU, ECI1, AGPS, IKBIP, SH3GLB1, ERBIN, TIMM44, MGLL, EIF4H, PRSS1, SERPINB12, SND1, HNRNPU, ATAD3A, CD63, ARMC1, TPP2, ANP32E, UBE2NL, PARK7, STOML3, LAMB2, STIM1, NCOR2, HERC4, ADSS2, CAPNS1, MAP2K1, DUT, TST, PCDHGB5, PRKCA, TMED7, TARDBP, CNPY2, TARS1, GLG1, EIF2S3B, PSME2, SERPINE2, PPP1CB, P3H1, BRCA2, RALA, VDAC3, COPB1, TPBG, ARFGAP1, GPNMB, OTOA, HACL2, RHOQ, TGFB1I1, IFITM2, SLC1A5, PXN, DHRS13, SEC23A, CTBP1, GPX8, RPL35A, PURA, G3BP1, COL18A1, PDLIM5, LDHAL6A, FUBP3, AIP, PAPSS1, ACOT2, WASHC5, NDUFS1, DBN1, LAMA4, ABHD14B, DDX39A, SEPTIN8, ETHE1, UCHL1, SPTBN4, VAC14, ACTN1, STMN4, TSKS, CPNE3, ATP5MF, ABI1, PUF60, GCDH, PDHB, C1orf198, UBAP2L, ARF6, ERP29, ARHGDIA, COLGALT1, PSMA7, HMGB1, XRCC5, VCL, TNS3, PSMD5, PRDX4, RHOG, PPP2R2A, PYGB, DDX19A, CHID1, CACYBP, RPL27, STMN1, PSMA8, SH2B1, PPM1F, LCORL, NIPSNAP1, TUBB4B, ASPSCR1, TMEM263, CBX1, COL2A1, CD47, ANXA11, NES, RPS29, PSMD14, RAPH1, PARP1, TBCD, PPP2CA, WRNIP1, LGALS9C, LAMB3, VIM, COL5A1, BAG3, CCDC124, ROCK2, PSMD4, GBF1, GBE1, VAMP1, BEND6, KPNB1, MTPN, MMS19, RAB34, SEC24C, HP1BP3, ASPH, RNF123, LIMA1, RBM39, STAT1, XRCC6, ARF3, AKR1C3, GYG1, RPS12, PPIA, GLUD2, PCNT, LAMTOR3, RPL37, MYO1D, RAB3B, SF3B3, RBM23, DNAJB11, RAB21, MYL9, PSMD13, ANXA4, CUL2, MAPK14, H2BC5, SQOR, HBD, BLVRA, RPL39, CORO1C, ADK, PAFAH1B1, PCBP2, PKD2, TCEA1, GPD2, SRP19, DDAH1, RPL36, TLN2, OSTC, HDGFL2, COX5B, RPS27L, DNM1, HNRNPUL1, GFUS, PRDM1, SUCLG1, PEX5, HSPA8, GJA1, HBE1, GSTP1, BAG2, IGF2BP3, RARS2, LRP1, CUL4B, RCN3, MOGS, TALDO1, SLC12A4, PSAT1, ERP44, MAP4, CPPED1, AMPD2, TUBB, DYNLRB2, EIF5, PABPC1L, MYL12B, HNRNPA2B1, BSG, PPP2CB, GLYATL1B, MYH10, ADIRF, SNX12, GLIPR2, H2BC21, PZP, TPT1, MAPK1, METAP2, NUTF2, RPS11, ITGA11, ACLY, TOR1AIP2, ARFGAP2, COMT, CAND1, PKM, LCMT1, KRT7, AHNAK, RPS18, CD44, NAGK, FAT2, NIPBL, RAB8A, CAND2, RAB35, EMC7, YAP1, TMED2, HSD17B12, GLRX3, AK5, GARS1, ENDOD1, SEPTIN7, MYH13, AIDA, NONO, HNRNPH1, H1-1, FARSB, PSMC6, RAB10, CBX3, S100A10, RPS10-NUDT3, UBA2, RPL34, HNRNPAB, FERMT2, INF2, SAMHD1, PCYOX1, GLRX, SIX5, GORASP2, COL3A1, LASP1, IPO7, CUL4A, PSMD1, MAP2K3, H2BC14, PALLD, SUMO1, SWAP70, G6PD, PSMC3, DNPH1, GLS, FH, GMFG, DEGS1, SCN4A, TSG101, TXNRD3, TBCB, GFPT2, SLC25A6, SEL1L, MYO1C, RAD23B, RO60, CMPK1, PPP5C, RPE, DDX3X, ALCAM, XPOT, ZCCHC14, PRKAR1A, GSN, OPTN, ZGRF1, ACSL3, HMGA1, CRABP2, UBE2V1, CCDC50, MAP1LC3B2, RPL18A, NFKBIE, RAB14, SGSH, LRRC9, RBM8A, RRAS, KLC2, HMGN2, LMO7, DDX19B, FLNC, LRRC59, NEDD8, LAP3, LTF, RNH1, RANGAP1, CAPN2, SRPRA, SETSIP, SGTB, SAR1B, AP2A2, RLF, PRPS1L1, ESYT1, PITPNB, CALD1, PSMA6, ANXA1, RPLP0, ARF5, MAP3K20, FKBP8, NUDT9, CAV1, CTSZ, RPLP1, CRYAB, SCD5, CTTN, NNMT, TTN, SSR3, GOT2, DNAJC10, EIF1AX, WWC3, RNPEP, TRIO, CTSC, CAPZA1, FXR1, TUBB2A, SFXN3, ACTA2, DDAH2, CARS1, PGAM2, ATP6V1A, RAB6B, LRPAP1, EIF2S3, PRKDC, IMMT, AK1, MYL6, GMPPA, PSMB5, EIF6, RCN1, NFKB2, MTCH1, RAB2A, ASAH1, GCN1, RAB5C, NAP1L4, PCNA, EEF2, NCLN, TARS3, CCT2, TUBB6, HSDL2, SEPTIN2, UQCRFS1, DIAPH1, PLOD1, DYNLRB1, KTN1, PEBP1, CDC42BPA, PFKP, ALDH18A1, CD81, DNPEP, CLIC6, H2BC11, AP2M1, ARPC5, ATP1A1, EIF3I, NBAS, STX4, SAR1A, SCN3A, MAPK3, SCN8A, TXNDC5, ESPL1, HSPA9, IQSEC2, HSPB1, SH3KBP1, HADHB, DYNC1I2, H2BC12L, BPGM, PDIA6, CNPY3, ASS1, REXO2, GET3, ENPP1, CYFIP1, P4HB, HGS, STMN2, PPP2R2D, TXNL1, KIF1B, PRPSAP1, ATL3, EXOC8, TNPO1, TNPO2, COPZ2, CFAP100, ENO1, UBC, SAMD15, H2BC3, BZW1, PDCD6, PCMT1, HIVEP1, VDAC2, RAN, ACO2, CTNND1, KRT10, SPTLC1, EPRS1, CDC42EP2, PABPC5, MTHFD1L, LMAN1, TXNDC12, RPL26, TRAM1, FABP5, NDRG1, YWHAE, NUCB2, HINT2, AGFG1, PA2G4, ALDH9A1, SLC8A1, SDHA, UBA1, SRSF7, DLST, NRAS, CCL21, ATP2A3, MAP1A, MYL3, MME, TMX1, SH3GL1, MIF, DIS3, PDE4DIP, PHB2, CRTAP, SETX, EFTUD2, PSMB3, EPHX1, GALK1, PSPH, WDR1, LARS1, FLII, RPS14, PIN4, SNX6, HACD3, APOC3, ACP1, HUWE1, RAB13, TM9SF3, NAA15, NCKAP1, GLUD1, RPS23, EEF1A1, NME2, MTHFD1, COTL1, DDB1, COL15A1, NAMPT, RNF167, CAMK2A, H1-10, BAX, SLC7A1, NRIP1, UBN2, FKBP7, TECR, MBOAT7, IMPDH2, OXCT1, PGM1, CTSB, PREP, ECI2, ELOVL1, PSMC4, UROD, TUBA1A, EIF1AY, FTL, TGM2, DHX15, CAMK2D, HNRNPH3, SREBF2, NACA, PTGIS, HEBP1, PTGES3L-AARSD1, FUBP1, TP53I3, SH3BGRL, MICAL1, IDH2, CTNNA2, PDXK, TCEA2, RHEB, ACTA1, KDM5C, ARHGEF12, ALDH7A1, ATP2B4, UTF1, RPL27A, DDRGK1, RPL4, PDCD4, PPIC, SRP14, NEDD8-MDP1, PPP6C, COX4I1, HS6ST1, MAP2K2, PRSS3, HMOX2, ATP6V1B2, DNM3, MDH2, SUB1, SPATA31H1, GSTK1, FKBP10, HIP1, H1-5, WDR44, MLEC, PTBP2, RPS6, TPM2, LMAN2, SEC61A2, BTF3, TMEM119, NPEPPS, NDUFS2, GDI1, LPXN, CDH23, FLNA, IQGAP1, SRSF3, AARSD1, ILF2, STK10, SLTM, RPL36A-HNRNPH2, PAK3, GANAB, GART, CSNK2A2, ITIH4, FBLN1, RAB2B, CCT5, RANBP6, RPL17, KRT1, ATP2A1, GNPDA1, ARID3A, TDRD6, MAP7D1, JUP, RAB18, ITGB8, YWHAG, FBXW11, PYCR1, LMCD1, MCM4, ACTR3B, AKR1C4, HSP90B1, RPS24, SERPINB6, SPTBN1, TBC1D9B, GFPT1, CBR1, PCDHGB4, ATP5F1A, TPP1, NR1H3, RARS1, IARS1, ARPC1B, DDX17, NIBAN2, ENO2, XPO1, DDX1, PFAS, TWF1, THBS1, AFP, LCP1, ASCC3, PPP1R7, SLC25A5, EHD1, COL6A1, IDH1, EIF4G2, LMNB2, PLXNB2, HSPA12A, F3, CUL1, TPX2, DAB2, UBA5, LRRFIP1, RPS19, UBE2L5, NEK7, ERGIC1, GMPS, P3H3, IQANK1, SNRPG, TUBA4A, CNN2, UQCRC1, OLA1, EIF3G, PCYT1A, JPH3, TUBA1B, FNDC3B, LMOD1, RRAS2, HBG1, UAP1, LSM14A, CLTA, STAT6, RPL18, CERS2, EIF3A, EIF2S1, PIP4K2B, FAH, PRUNE2, PYCR2, RPL29, SCARB2, JPT1, RPL22, SLC25A1, APBB1IP, APMAP, GALNT14, RPS16, GBA1, SARNP, PSMB6, TMPO, NEDD1, KANK2, BZW2, CLTB, NDUFS7, GNS, RAD23A, SEC62, SRSF5, ETFB, IGF2BP1, PSMD3, ASL, DTYMK, SOD2, LARP1, CNDP2, SNX2, TLN1, PGM3, CYFIP2, ATP2A2, VAMP3, NT5C2, GMPPB, TMOD3, SFXN1, RPL10, CNN1, AKR1A1, TF, BLMH, SEC24D, CAPN1, CAP2, VAT1, GNAL, BTF3L4, SPTAN1, ETFA, CLTCL1, HADHA, GOLGA3, IARS2, CAMK2B, TSPAN4, RTCA, SLC7A5, KHSRP, WFS1, YIPF3, SRSF6, TMEM109, RPL35, RCN2, YTHDF2, COL5A2, MYOM2, PKIG, OR5A2, UGGT1, MYL6B, AARS1, GAA, CD59, DBI, EIF4G1, HKDC1, RPS13, TSBP1, GOLGB1, PCK2, FZD2, RPL19, AGA, HADH, MOB1A, DHX9, NAP1L1, COPB2, LMNB1, DNAJA2, RANBP1, FRG1, CAMK2G, FSCN1, UBXN1, QARS1, PAFAH1B2, UBA6, HLA-B

Column: 12035_2024_4532_MOESM6_ESM.pdf-1-PRPF8
Genes (15): SERPINF1, SMYD4, STX1A, THBS2, SNCA, RILP, SYT7, ST8SIA2, WDR81, RTN4RL1, SMG6, WNT16, SEMA4D, YWHAE, SLC43A2
